Paper: PMC12339368 (part 3 of 3)
Gene lists read by software from the paper's tables and supplementary files (Rummagene). Names were converted to human gene symbols, whatever the organism studied; row order is not kept.

Column: 41380_2025_2967_MOESM8_ESM.xlsx-VPA_SFN-control_DEGs-PsychENCODE_ASD_brain_DEGs_Gandal_et_al_Science_2018
Genes (207): ABCG2 ABCG4 ACLY ADAM23 AK4 AKAP6 AKR1C3 ALPK1 ANKS1B AQP3 ARHGAP18 ARHGEF40 ATG4D ATP2B4 BCAR3 BLVRB BST2 C1QL1 CABP1 CACNA2D2 CACNB4 CADM1 CD34 CD40 CDKN2C CILP2 CLDN11 CLU COL9A3 CORO2A CRTAC1 CTPS1 CTTNBP2 CUEDC1 CYP2S1 DDAH2 DHX34 DIAPH2 DLAT DNASE2 DPP10 DSC2 DYRK3 EFCC1 ENO2 ERBB3 EXTL2 FAM133A FAM167B FAM217B FGFR1 FLNA GABRA5 GABRD GABRQ GADD45G GALNT10 GALNT12 GEM GFRA2 GOLGA3 GPR158 GPR176 GTF3C6 HAPLN4 HERC5 HIVEP2 HLA-B HMCN1 HSPA12B IFI6 IGFBP2 ITIH5 ITM2A ITPRIPL2 KBTBD4 KCNA1 KCNA2 KCNC3 KCNQ5 KCNS3 KLF9 KLHDC8B KRT222 LACTB LAMB1 LGALS3 LIMD1 LNP1 LONRF3 LPIN1 LPP LYNX1 MANSC1 MAP2K7 MCAM ME1 METTL9 MGARP MMP14 MOV10 NABP1 NAP1L2 NDUFAF5 NEFL NEK6 NFATC1 NGEF NMU NSG1 NTHL1 NUAK1 NXPH3 OAS3 OPTN OTUB1 P4HA2 PALM3 PARVG PCSK1 PCSK2 PCSK5 PDLIM3 PELI2 PLEKHA4 PLEKHG2 PLEKHH1 PLOD2 PLXDC1 PLXNA2 PPARGC1A PPP1R14B PPP1R14C PPP3CA PRKAR1B PRKCB PRRG1 PRSS12 PSMB8 PSMG3 PTBP1 PTPN5 PTPRD PXDC1 RAB37 RGS4 RGS7 RPL6 SAMD4A SAMD9L SCAMP1 SCN1A SCRIB SEMA4C SERPING1 SEZ6L2 SFMBT2 SGIP1 SLC12A2 SLC2A12 SLC2A4 SLC45A1 SLC4A8 SLC8A1 SMO SNAP25 SOX4 SPAG6 SPATS2L STAC2 STX1B STX3 SYNPO2 SYT13 SYT17 TACR3 TBC1D14 TESC TF TIE1 TINCR TJP3 TKT TM7SF2 TMEM100 TMEM255A TMEM26 TNIP2 TPP1 TRIM14 TRIM6 TRPC3 TUBA4A TXLNA TXNDC16 U2AF2 UBLCP1 UGDH UGT8 UNC5A UNG UPF1 VGLL4 VSNL1 WDR6 ZC3HAV1 ZNF48

Column: 41380_2025_2967_MOESM8_ESM.xlsx-VPA_SFN-VPA_DEGs-VPA_SFN_Treated_Neural_Progenitor_Cell_DEGs_from_VPA_Treated
Genes (59): AGAP6 BAIAP3 BCL2L2-PABPN1 CALR CD248 CFAP36 CLIP3 CRABP1 CREB3L1 CTXN1 DOCK7 DOK6 EIF3CL FOXO6 GAS7 GDF1 GPR137 GPX3 JMJD1C KCNC3 KLF15 LPP MGAT2 MLXIP NFKB2 PALM3 PER1 PHLDA1 PLBD2 PLXNB3 POLE3 POLR2A POLR2J3 POM121 PPDPF PRAF2 PRR14 PRR36 PTMS PXN RAB7A RIPOR1 SDK1 SERPING1 SETX SF3A1 SORBS3 SOX12 SSC5D TDRP TMEM8B TNFRSF13C TPRN TUBB4A TULP4 VPS9D1 WBP1 WIPF1 ZCCHC17

Column: 41380_2025_2967_MOESM8_ESM.xlsx-VPA_SFN-VPA_DEGs-Unnamed_1
Genes (60): AGAP6 BAIAP3 BCL2L2-PABPN1 CALR CD248 CFAP36 CLIP3 CRABP1 CREB3L1 CTXN1 DOCK7 DOK6 EIF3CL FOXO6 GAS7 GDF1 GPR137 GPX3 JMJD1C KCNC3 KLF15 LPP MGAT2 MLXIP MT-ND6 NFKB2 PALM3 PER1 PHLDA1 PLBD2 PLXNB3 POLE3 POLR2A POLR2J3 POM121 PPDPF PRAF2 PRR14 PRR36 PTMS PXN RAB7A RIPOR1 SDK1 SERPING1 SETX SF3A1 SORBS3 SOX12 SSC5D TDRP TMEM8B TNFRSF13C TPRN TUBB4A TULP4 VPS9D1 WBP1 WIPF1 ZCCHC17

Column: 41380_2025_2967_MOESM8_ESM.xlsx-ASD_Organoid_DEGs-This_table_is_from_Mariani_et_al_study_Table_S2A_Cell_2015_doi_10_1016_j_cell_2015_06_034_S
Genes (1753): A1CF A2M ABCC3 ABCC9 ABCG2 ABLIM2 ABLIM3 ACE2 ACKR1 ACSL5 ACSL6 ACTA2 ACTL6B ADAM18 ADAM22 ADAM23 ADAMTS1 ADAMTS17 ADAMTS19 ADAMTS6 ADAMTSL1 ADAMTSL4 ADARB2 ADCY1 ADCY8 ADCYAP1R1 ADD2 ADGRA1 ADGRB1 ADGRB3 ADGRD2 ADGRE2 ADGRE3 ADGRF4 ADGRG6 ADGRG7 ADGRV1 ADM ADRA1A AFF2 AFP AGAP2 AGBL1 AGPAT2 AGR2 AGR3 AGTR1 AGTR2 AHNAK AHNAK2 AHR AKAP6 AKAP7 ALDH1A1 ALDH1A3 ALDOB ALK ALOX12B ALPK3 ALX1 AMBN AMER2 AMH AMOT AMPH ANG ANK1 ANKFN1 ANKRD13B ANKRD29 ANKS1B ANKS4B ANO5 ANO6 ANO9 ANXA1 ANXA13 ANXA2 ANXA3 ANXA4 AOX1 AP1M2 AP3B2 APBA1 APBA2 APC2 APCDD1 APOA1 APOA2 APOA4 APOB APOBEC3C APOBEC3D APOC1 APOC3 APOL4 APOL6 ARAP2 ARC ARHGAP10 ARHGAP19 ARHGAP27 ARHGAP33 ARHGAP36 ARHGAP42 ARHGDIB ARHGEF35 ARHGEF5 ARID3A ARID3C ARK2C ARL4D ARPC1B ARPP21 ARRDC3 ARSF ARSL ART3 ARX ASB4 ASGR2 ASIC1 ASPN ASTN1 ATCAY ATF3 ATP10B ATP1A3 ATP1B1 ATP2B2 ATP2B3 ATP6V0E2 ATP6V1G2 ATP8A1 ATP8A2 ATP8B1 ATRNL1 AVPI1 AXL B3GALT1 B3GAT1 B3GAT2 B3GNT3 B3GNT7 B3GNT8 B4GALNT1 B4GALT1 BAALC BACE2 BACH2 BAMBI BARHL1 BARHL2 BCL11A BCL11B BCL3 BEND4 BEX1 BEX2 BHLHE22 BHLHE40 BICDL2 BIRC3 BLK BMERB1 BMP1 BMP5 BMPER BNIP5 BRINP2 BRSK2 BSN BSPRY BST2 BTG2 C11orf87 C19orf33 C1GALT1 C1QL1 C1QL4 C1QTNF6 C1orf116 C1orf210 C20orf203 C22orf42 C2CD4A C2CD4B C2orf80 C3 C3orf52 C4orf50 C6orf132 C7 CACNA1A CACNA1B CACNA1E CACNA1I CACNA2D1 CACNA2D3 CACNB1 CACNB4 CACNG3 CACNG4 CACNG5 CACNG7 CACNG8 CADM2 CADM3 CADPS CALY CAMK1D CAMK2A CAMK2B CAMK2N2 CAMK4 CAMKV CAPG CAPN12 CAPN8 CARD10 CARD11 CARMIL3 CASP10 CASP4 CAST CAVIN3 CBLC CCDC152 CCDC177 CCDC184 CCDC69 CCDC80 CCDC85A CCDC88A CCN1 CCSAP CD164 CD1D CD2AP CD55 CD59 CD63 CD68 CD74 CD9 CDC50B CDCA7L CDCP1 CDH1 CDH13 CDH17 CDH18 CDH20 CDH3 CDH4 CDK18 CDK5R1 CDK5R2 CDKN1A CDKN2D CDS1 CDX1 CDX2 CEACAM1 CEACAM5 CEACAM6 CEACAM7 CEBPA CEBPB CEBPD CELF2 CELF3 CELF4 CELF5 CELF6 CELSR2 CEND1 CENPF CENPP CEP15 CEP72 CFB CFLAR CFTR CGA CGN CGNL1 CGREF1 CHCHD2 CHD5 CHDH CHL1 CHMP4C CHRDL1 CHRDL2 CHRM1 CHRM2 CHRNA2 CHRNA4 CHRNB2 CHST1 CHST10 CHST2 CHST8 CIB1 CIDEC CLCA1 CLCN4 CLDN11 CLDN23 CLDN3 CLDN4 CLDN6 CLDN7 CLGN CLIC1 CLIC5 CLRN3 CLVS2 CMKLR1 CMTM6 CMTM7 CMYA5 CNGA3 CNKSR2 CNNM1 CNPY1 CNR1 CNTN1 CNTN2 CNTN4 COBL COBLL1 COL12A1 COL17A1 COL23A1 COL2A1 CORO2B CORO6 COX6B2 COXFA4L2 COXFA4L3 CP CPED1 CPLX2 CPNE7 CPVL CPXM2 CPZ CRABP1 CRB1 CRB3 CREB3L3 CREB5 CRHBP CRHR1 CRHR2 CRIP2 CRISPLD1 CRISPLD2 CRMP1 CRTAC1 CRYBG2 CSF3R CSGALNACT1 CSMD2 CSPG5 CSRNP1 CSRNP3 CSRP1 CST3 CTDSP1 CTHRC1 CTIF CTNNA2 CTNNA3 CTNND2 CTSB CTSE CTSZ CUX2 CXCL12 CXCL16 CXCL2 CXCL3 CXCL5 CYB5R2 CYBA CYP11A1 CYP19A1 CYP26A1 CYP27A1 CYP2C9 CYP2D6 CYP2S1 CYP3A4 CYP46A1 CYP8B1 CYRIA CYSLTR2 DAB1 DACH1 DACH2 DAPL1 DCC DCLK1 DCLK3 DCT DCX DDN DDX60 DENND2D DGKB DGKI DHRS9 DIO2 DIPK2A DIRAS1 DIRAS2 DISP2 DISP3 DKK1 DLGAP2 DLGAP3 DLK1 DLL1 DLX1 DMKN DMRTA2 DMTN DNAH10 DNAH11 DNAI1 DNAJB5 DNAJC15 DNAJC5G DNER DNMBP DOC2B DOCK8 DOCK9 DOK5 DPEP1 DPF1 DPF3 DPP10 DPP4 DPYSL3 DPYSL5 DRAXIN DRC3 DSC2 DSC3 DSCAM DSCAML1 DSG2 DSG3 DSP DTX1 DTX3L DUOX2 DUOXA2 DUSP2 DUSP26 DUSP5 DUSP8 ECE2 EEF1A2 EFEMP1 EFNA1 EFR3B EGR1 EGR2 EHD2 EHD4 EHF EIF4E3 ELAPOR1 ELAVL2 ELAVL3 ELAVL4 ELF1 ELF3 ELF4 ELFN2 ELL2 ELOVL1 ELOVL2 ELOVL7 EMILIN1 EMILIN2 EML6 EMP2 EMP3 EMX1 EMX2 ENDOD1 ENHO ENPEP ENPP1 ENPP6 EOMES EPAS1 EPCAM EPHA1 EPHA10 EPHA4 EPHA5 EPHA8 EPN3 EPS8L1 EPS8L2 EPS8L3 EPSTI1 ERAP1 ERBB3 ERBB4 ERC2 EREG ERLIN1 ERO1A ERP27 ERRFI1 ERVH48-1 ESR2 ESRP1 ESRP2 ETS1 ETS2 ETV1 EVA1B EXOG EXPH5 EZR F11R F2 F2RL1 FA2H FABP1 FABP2 FABP7 FAIM2 FAM107B FAM124A FAM131B FAM13C FAM163A FAM171B FAM184B FAM234B FAM3B FAM47E FAM78B FAM89A FAT3 FAT4 FBXL16 FBXO41 FCGBP FCGRT FCHO1 FER1L6 FERMT1 FEZ1 FEZF1 FEZF2 FGA FGB FGF10 FGF13 FGG FGL1 FHIP1A FHL1 FLNB FLT1 FMOD FOS FOSB FOSL2 FOXA1 FOXA2 FOXA3 FOXG1 FOXN4 FOXO1 FOXO4 FOXO6 FOXP2 FRK FRMD5 FRY FSD1 FSIP2 FST FSTL3 FSTL5 FTL FUCA2 FURIN FUT4 FUT9 FXYD3 FXYD5 FXYD7 FZD3 FZD5 FZD6 G0S2 GABRA4 GABRA5 GABRB1 GABRB2 GABRB3 GABRD GABRG3 GABRP GAD1 GAD2 GAL3ST4 GALNT16 GALNT17 GALNT3 GALNT6 GALNT8 GALNT9 GAP43 GAREM2 GASK1B GATA2 GATA3 GATA5 GATA6 GATM GBP2 GBP3 GBP4 GCNT1 GCNT3 GCSAML GDAP1 GDAP1L1 GDF15 GFAP GHRHR GJA5 GJB1 GLB1 GLB1L2 GLB1L3 GLI3 GLMP GLT1D1 GLYATL2 GNAO1 GNAZ GNG3 GNG4 GNG7 GNGT1 GNRH2 GOLGA7B GP1BB GP2 GPA33 GPC2 GPM6A GPM6B GPR12 GPR137C GPR139 GPR141 GPR176 GPR179 GPR26 GPR27 GPR50 GPR78 GPR87 GPR88 GPRC5A GPRC5B GPRC5C GPRIN1 GPX2 GPX8 GRAMD2A GRB7 GRHL1 GRHL2 GRIA1 GRIA2 GRIA3 GRID1 GRID2 GRIK1 GRIK3 GRIK4 GRIN1 GRIN2B GRIP2 GRM1 GRM3 GRM5 GSDMD GSN GSTT1 GUCY2C GYG1 HABP2 HACL2 HAND1 HAND2 HAPLN1 HAPLN2 HAVCR1 HCN3 HCN4 HDAC9 HECW1 HEPACAM2 HES5 HGD HGFAC HHLA2 HIVEP3 HLA-E HLF HMGCS2 HMX1 HNF1B HNF4A HNF4G HNMT HOXA10 HOXA11 HOXA13 HOXA9 HOXB4 HOXB6 HOXB7 HOXB9 HOXC5 HOXC6 HOXC8 HOXD1 HOXD10 HOXD11 HPCAL1 HPCAL4 HPGD HPN HS6ST2 HSD11B1L HSD17B6 HSH2D HSPB1 HSPB2 HSPB6 HSPB7 HSPB8 HSPG2 HTATIP2 HTRA3 ICAM1 IER5L IFI16 IFI6 IFIH1 IFITM1 IFITM2 IFITM3 IGF2 IGFBP3 IGFBPL1 IGSF21 IGSF9 IHH IL10RA IL13RA1 IL13RA2 IL18R1 IL1A IL1B IL1R1 IL1RAPL1 IL2RG IL32 IL33R IL4R ILDR1 INA INAVA INHA INHBA INPP5D INSM1 IQCF1 IQCJ IQGAP1 IRF4 IRF6 ISG20 ISLR2 ISX ITGA2 ITGA3 ITGA8 ITGB4 ITGB5 ITGB6 ITGB8 ITGBL1 ITPKA ITPKB ITPR3 ITPRID2 ITPRIPL2 IYD JADE2 JAKMIP1 JAKMIP2 JAKMIP3 JAML JPH2 JPH4 JUNB KANK4 KAZALD1 KCNA3 KCNA4 KCNA6 KCNAB2 KCNB1 KCNC1 KCNC2 KCND3 KCNE4 KCNH3 KCNH4 KCNIP1 KCNIP2 KCNJ10 KCNJ2 KCNJ8 KCNJ9 KCNK1 KCNK10 KCNK5 KCNK6 KCNN1 KCNN3 KCNN4 KCNQ2 KCNQ3 KCNS2 KCNT2 KCNU1 KDELR3 KDF1 KDR KIAA0040 KIAA0408 KIAA1217 KIF13B KIF1A KIF21B KIF3C KIF5A KIF5C KIRREL3 KLF5 KLF7 KLHDC8A KLHL32 KRT15 KRT17 KRT18 KRT19 KRT20 KRT23 KRT7 KRT8 KRTAP5-4 KYNU L1CAM LAD1 LAMB3 LAMC2 LCN15 LCP1 LCT LDLRAD2 LEF1 LFNG LGALS3 LHFPL4 LHX1 LHX2 LHX9 LIMA1 LIPH LIX1 LLGL2 LMAN1 LMAN2 LMO1 LMO2 LMO7 LONRF2 LPAR1 LPAR6 LRCH2 LRFN2 LRG1 LRP2 LRP8 LRRC10B LRRC19 LRRC20 LRRC3B LRRC4C LRRC7 LRRN4 LRRTM3 LRTM2 LSR LTBR LUM LY6E LY6H LYPD3 LYST LYZ MACC1 MAGI2 MAGT1 MAL2 MAN1A1 MAN2A1 MANBA MAP1B MAP2 MAP6 MAPK8IP1 MAPRE3 MAPT MARVELD1 MARVELD2 MARVELD3 MASP1 MAST1 MATN2 MB21D2 MBNL3 MCF2L MCOLN3 MDGA1 MDGA2 MDK ME1 MEGF10 MEGF11 MEGF9 MEIG1 MELTF MEP1A MEST MET MFAP4 MGAT5B MIA2 MICAL2 MKNK2 MKRN3 MLANA MLC1 MLPH MMD2 MME MMP1 MMP10 MMP17 MMP2 MMP28 MMP7 MMP9 MNMIP1 MOGAT3 MPPED1 MPPED2 MPZL2 MPZL3 MRPS26 MSMB MSTN MSX2 MT1E MT1G MT1H MT2A MTCL3 MTMR11 MTSS1 MTTP MUC13 MUC16 MUC2 MX1 MXRA5 MYH14 MYL12A MYL12B MYLK MYO1A MYO1C MYO1D MYO1E MYO5A MYO5B MYO7B MYOF MYRF MYT1 MYT1L NALCN NALF2 NAMPT NAP1L3 NAT16 NAV3 NCAM1 NCAN NCKAP5 NCMAP NDFIP2 NDRG1 NDRG4 NECAB2 NECAP1 NECTIN4 NEGR1 NEU1 NEUROD2 NEUROD6 NEUROG2 NEXMIF NFASC NFIA NFIB NFKB1 NFKB2 NFKBIA NFKBIZ NHERF1 NHLH1 NID2 NKAIN1 NKAIN2 NKAIN3 NLGN1 NME8 NMNAT2 NOCT NOL4 NOS1 NOS1AP NOVA1 NOVA2 NPAS3 NPC1L1 NPC2 NPNT NPPB NPTX1 NPTXR NPY5R NR1H4 NR2E1 NR2F6 NR3C1 NR4A1 NR4A3 NR5A2 NRAP NRCAM NRG2 NRG3 NRGN NRSN1 NRXN1 NRXN2 NRXN3 NTM NTRK3 NUDT10 NXPH1 NYAP1 NYAP2 OAS1 OAS3 OC90 OCLN OGN OLFM1 OLFM4 OLFML3 ONECUT2 OPCML OPN5 OPRM1 OSBPL10 OSBPL6 OSMR OTOF OTUD7A OTX1 OVOL1 P2RX3 P2RX4 P2RY2 P2RY6 PACSIN1 PADI2 PAIP2B PAK3 PAK5 PAPPA2 PAPSS2 PAQR7 PARD3B PARP14 PARP9 PARVA PAX2 PAX6 PBX3 PCK1 PCLO PCNX2 PCP4L1 PCSK1N PCSK2 PDE2A PDE4A PDGFA PDGFRB PDK4 PDLIM1 PDLIM2 PDP1 PDYN PDZD4 PERP PGM2L1 PHACTR1 PHACTR2 PHF21B PHGR1 PHLPP1 PHYHIP PHYHIPL PID1 PIM3 PITX1 PITX2 PIWIL4 PKIA PKP2 PKP3 PLA2G12B PLA2G2A PLA2G4F PLAC8 PLAUR PLBD1 PLCH1 PLCH2 PLCXD2 PLEKHG3 PLEKHG6 PLIN2 PLOD2 PLP2 PLSCR1 PLXNB3 PNKD PNMA2 PODXL2 POF1B POGLUT3 POLD4 PON1 PON3 POU2F2 POU3F1 POU3F2 POU3F3 PPARG PPFIA2 PPL PPM1E PPP1R14C PPP1R16B PPP1R17 PPP1R1A PPP1R3B PPP2R2C PPP4R4 PRDM13 PREX2 PRKAR2B PRKCB PRKCG PRKCH PRLR PRMT8 PRR15 PRR15L PRRG2 PRRG4 PRSS1 PRSS16 PRSS22 PRSS8 PRTG PSD PSD2 PSD4 PSRC1 PTGES PTGS2 PTH2R PTHLH PTPN14 PTPN5 PTPN6 PTPRN2 PTPRO PTPRZ1 PURG PXDC1 PYGL QSOX1 RAB11FIP1 RAB17 RAB25 RAB34 RAB39B RAB3A RAB3C RAB6B RADX RALYL RAMP1 RAP1GAP RARRES1 RASD2 RASGRF1 RASGRP1 RASGRP2 RASSF2 RASSF6 RBFOX3 RBM47 RBP4 RBPMS RCAN2 REDIC1 REEP1 REEP2 REG4 RELL2 REN RFLNB RFPL1 RFPL2 RFX4 RFX6 RGCC RGL3 RGMA RGMB RGS16 RGS17 RGS6 RGS7 RGS7BP RGS8 RGS9 RHBDL3 RHCG RHEX RHOBTB1 RHOC RHOD RHOU RHOV RIC3 RIIAD1 RIMBP2 RIMS1 RIMS4 RIPK3 RIPOR2 RIT2 RNASE4 RNF128 RNF144B RNF157 RNF186 RNF43 RORA RORB RPS6KL1 RREB1 RSPH14 RTKN RTL9 RTN1 RTN4RL2 RTP5 RUNDC3A RUNDC3B RUNX1 S100A1 S100A10 S100A11 S100A14 S100A16 S100A6 S100A9 S100P SACK1B SACK1E SACK1F SALL1 SAT1 SBK1 SCAMP5 SCEL SCG3 SCG5 SCGN SCN1A SCN2A SCN3A SCN3B SCN8A SCNN1A SCRT1 SCRT2 SCTR SCUBE3 SDC1 SDC4 SEL1L2 SEL1L3 SELENOP SEMA4B SEMA5B SERINC5 SERPINA1 SERPINA4 SERPINB1 SERPINB10 SERPINB2 SERPINB9 SERPINF2 SEZ6 SEZ6L SFN SGCZ SGIP1 SGMS2 SGSM1 SH2D3A SH2D4A SH2D4B SH3D19 SH3GL2 SHANK1 SHC3 SHF SHH SHISA3 SHISA6 SHISA7 SHISA8 SHISAL1 SHROOM1 SI SIGLEC1 SIX3 SKAP2 SKOR1 SLAIN1 SLC10A3 SLC12A2 SLC15A1 SLC15A4 SLC16A5 SLC17A5 SLC17A6 SLC17A7 SLC17A9 SLC19A3 SLC1A2 SLC22A14 SLC22A3 SLC24A2 SLC24A4 SLC26A2 SLC26A3 SLC27A6 SLC29A4 SLC2A1 SLC2A10 SLC2A13 SLC2A14 SLC2A3 SLC2A8 SLC30A2 SLC30A3 SLC32A1 SLC35A2 SLC35D2 SLC35F2 SLC35F4 SLC39A1 SLC39A4 SLC39A5 SLC40A1 SLC44A3 SLC44A4 SLC4A8 SLC52A3 SLC5A7 SLC6A1 SLC6A17 SLC6A20 SLC6A5 SLC6A7 SLC7A14 SLC7A2 SLC8A2 SLC8A3 SLC9A1 SLC9A2 SLCO2A1 SLCO2B1 SLIT1 SLITRK1 SLITRK5 SLK SMAP1 SMARCA1 SMPD3 SMTNL2 SNAI2 SNAP91 SNCA SNCB SNN SNPH SNTB1 SOAT2 SOCS3 SORBS2 SORCS1 SORCS3 SOWAHB SOX1 SOX11 SOX17 SOX2 SOX21 SOX3 SOX5 SOX7 SP100 SP6 SP8 SPATA13 SPATA46 SPHKAP SPINK1 SPINT1 SPINT2 SPOCK1 SPOPL SPP1 SPTBN4 SPTSSB SRCIN1 SRGAP3 SRGN SRRM3 SRRM4 SSH3 SSTR2 ST14 ST18 ST6GAL2 ST6GALNAC1 ST8SIA2 ST8SIA3 STAC2 STARD10 STBD1 STEAP4 STH STMN2 STMN3 STMN4 STOM STOX1 STOX2 STS STUM STX1B STXBP2 SUCLG2 SULT1B1 SULT1E1 SULT4A1 SUSD4 SVEP1 SVOP SYBU SYNDIG1L SYNE2 SYNGR2 SYNM SYNPR SYP SYT1 SYT13 SYT3 SYT5 SYT6 SYTL1 SYTL5 TACSTD2 TAFA5 TAGLN3 TAPBP TBR1 TBX2 TBX3 TBX4 TBX5 TC2N TCF21 TCIM TCN1 TDP2 TENM1 TENM2 TENM4 TENT5A TES TEX15 TFAP2A TFCP2L1 TFF1 TFF3 TFPI TFPI2 TFRC TGFB1 TGM2 THBD THBS1 THNSL2 THRB THSD1 TIMP1 TINAGL1 TJP2 TLCD1 TLCD3A TLCD3B TLCD4 TM4SF1 TM4SF18 TM4SF4 TMBIM1 TMC4 TMCC2 TMCO4 TMEFF2 TMEM121B TMEM125 TMEM132B TMEM132C TMEM132E TMEM141 TMEM144 TMEM145 TMEM154 TMEM163 TMEM170B TMEM176A TMEM176B TMEM196 TMEM214 TMEM229A TMEM229B TMEM255A TMEM35A TMEM37 TMEM45A TMEM45B TMEM51 TMEM59L TMEM63C TMEM74 TMEM82 TMEM87B TMEM92 TMOD2 TMPRSS11E TMPRSS13 TMPRSS15 TMPRSS2 TMPRSS4 TMSB15A TMTC1 TNC TNFAIP3 TNFRSF10D TNFRSF11B TNFRSF12A TNFRSF1A TNNT2 TOX2 TOX3 TP63 TPPP TRAM1 TRDMT1 TREM1 TRIM15 TRIM2 TRIM31 TRIM34 TRIM36 TRIM38 TRIM40 TRIM46 TRIM55 TRIM56 TRIM6 TRIM6-TRIM34 TRIM67 TRIM7 TRIM71 TRIM9 TRIP10 TSPAN12 TSPAN7 TSPAN8 TSPO TSPOAP1 TTBK1 TTC9B TTYH1 TUBA1A TUBB2B TWIST1 UBA7 UBD UBE2Q2 UBE2QL1 UGT1A1 UGT1A10 UGT1A3 UGT1A4 UGT1A5 UGT1A6 UGT1A7 UGT1A8 UGT1A9 UGT2A3 UGT2B15 UGT2B7 UGT3A1 ULBP2 UNC13A UNC5A UNC5D UNC79 UNC80 UNC93A UNCX UPK1B UPP1 UPP2 USP44 USP53 VAMP3 VAMP8 VEGFD VGLL3 VIL1 VILL VSTM2A VSTM2B VTCN1 VTN VWA1 VWA5B2 WDR17 WDR47 WDR87 WFDC2 WNK2 WNT10A WNT2 WNT6 WNT7A WSCD1 WT1 WWOX XBP1 XKR4 YAP1 YBX2 YBX3 YIPF2 YPEL1 ZBTB18 ZBTB38 ZC3H12A ZC3HAV1 ZC4H2 ZCCHC12 ZDHHC19 ZDHHC22 ZFP36 ZFR2 ZG16 ZIC3 ZIM2 ZMAT1 ZMAT4 ZNF165 ZNF185 ZNF25 ZNF385D ZNF536 ZSWIM5

Column: 41380_2025_2967_MOESM8_ESM.xlsx-SFARI-Unnamed_1
Genes (1145): ABAT ABCA10 ABCA13 ABCA7 ABCE1 ABL2 ACE ACHE ACTB ACTL6B ACTN4 ACY1 ADA ADCY3 ADCY5 ADGRL1 ADK ADNP ADORA2A ADORA3 ADRB2 ADSL ADSS2 AFF2 AGAP1 AGAP2 AGAP5 AGBL4 AGMO AGO1 AGO2 AGO3 AGO4 AGTR2 AHDC1 AHI1 AHNAK AKAP9 ALDH1A3 ALDH1L1 ALDH5A1 ALG6 AMPD1 AMT ANK2 ANK3 ANKRD11 ANKRD17 ANKS1B ANP32A ANXA1 AP1S2 AP2M1 AP2S1 APBA2 APBB1 APH1A AR ARF3 ARHGAP11B ARHGAP32 ARHGAP5 ARHGEF10 ARHGEF2 ARHGEF9 ARID1B ARID2 ARNT2 ARX ASAP2 ASB14 ASH1L ASMT ASPM ASTN2 ASXL3 ATP10A ATP1A1 ATP1A3 ATP2B1 ATP2B2 ATP6V0A2 ATRX AUTS2 AVPR1A AVPR1B AZGP1 BACE1 BAIAP2L1 BAZ2B BBS4 BCAS1 BCKDK BCL11A BCORL1 BICDL1 BICRA BIRC6 BRAF BRCA2 BRD4 BRINP3 BRSK2 BRWD3 BST1 BTAF1 BTRC C12orf57 C15orf62 C4B CA6 CACNA1A CACNA1B CACNA1C CACNA1D CACNA1E CACNA1F CACNA1G CACNA1H CACNA1I CACNA2D1 CACNA2D3 CACNB1 CACNB2 CACNG2 CADM1 CADM2 CADPS CADPS2 CAMK2A CAMK2B CAMK4 CAMTA2 CAPN12 CAPRIN1 CARD11 CASK CASKIN1 CASZ1 CAT CBX1 CC2D1A CCDC88C CCDC91 CCIN CCNG1 CCNK CCSER1 CCT4 CD276 CD38 CD99L2 CDC42BPB CDH10 CDH11 CDH13 CDH2 CDH22 CDH8 CDH9 CDK13 CDK16 CDK19 CDK5RAP2 CDK8 CDKL5 CDON CECR2 CELF2 CELF4 CELF6 CEP135 CEP290 CEP41 CERT1 CGNL1 CHAMP1 CHD1 CHD2 CHD3 CHD7 CHD8 CHD9 CHKB CHM CHMP1A CHRM3 CHRNA7 CHRNB3 CHST2 CIB2 CIC CLASP1 CLCN4 CLIP2 CLN8 CLTCL1 CMIP CMPK2 CNGB3 CNKSR2 CNOT1 CNOT3 CNR1 CNTN3 CNTN4 CNTN5 CNTN6 CNTNAP2 CNTNAP3 CNTNAP4 CNTNAP5 COL28A1 CORO1A CPEB4 CPSF7 CPT2 CPZ CREBBP CSDE1 CSMD1 CSMD3 CSNK1E CSNK1G1 CSNK2A1 CSNK2B CTCF CTNNA2 CTNNA3 CTNNB1 CTNND2 CTR9 CTTNBP2 CUL3 CUL7 CUX1 CUX2 CX3CR1 CYFIP1 CYLC2 CYP11B1 CYP27A1 DAGLA DAPP1 DCC DDC DDHD2 DDX23 DDX3X DDX53 DEAF1 DENR DEPDC5 DGKI DHCR7 DHX30 DHX9 DIP2A DIP2C DIPK2A DISC1 DIXDC1 DLG1 DLG2 DLG4 DLGAP1 DLGAP2 DLGAP3 DLL1 DLX2 DLX3 DLX6 DMD DMPK DMWD DMXL2 DNAH10 DNAH17 DNAH3 DNER DNMT3A DOCK1 DOCK4 DOCK8 DOLK DPP10 DPP3 DPP4 DPP6 DPYD DPYSL2 DPYSL3 DRD1 DRD2 DRD3 DSCAM DST DUSP15 DVL3 DYDC1 DYDC2 DYNC1H1 DYRK1A EBF3 ECPAS EEF1A2 EFR3A EGR3 EHMT1 EIF3G EIF4E EIF4G1 ELAVL2 ELAVL3 ELOVL2 ELP2 ELP4 EMSY EN2 ENPP1 EP300 EP400 EPC2 EPHA1 EPHB1 EPHB2 EPPK1 ERBIN ERG ERMN ESR2 ESRRB ETFB EXOC3 EXOC5 EXOC6 EXOC6B EXT1 FABP4 FABP5 FAM47A FAN1 FAT1 FBN1 FBRSL1 FBXL13 FBXO11 FBXO33 FBXO40 FCRL6 FEZF2 FGA FGF13 FGF14 FGFR1 FHIT FLNA FMR1 FOXG1 FOXP1 FOXP2 FRG1 FRK FRMPD4 FXN G3BP2 GABBR2 GABRA3 GABRA4 GABRB2 GABRB3 GABRG2 GABRG3 GALNT10 GALNT13 GALNT14 GALNT2 GALNT8 GAS2 GATM GBE1 GDA GFAP GGNBP2 GIGYF1 GIGYF2 GLIS1 GLO1 GLRA2 GNAI1 GNAS GNB1L GNB2 GPC4 GPC5 GPC6 GPD2 GPHN GPR37 GPR85 GPX1 GRB10 GRIA1 GRIA2 GRIA3 GRID1 GRID2 GRID2IP GRIK2 GRIK3 GRIK4 GRIK5 GRIN1 GRIN2A GRIN2B GRIP1 GRK4 GRM5 GRM7 GSTM1 GTF2I GUCY1A2 H1-4 H2BC11 H4C11 H4C3 H4C5 HACE1 HCFC1 HCN1 HDAC4 HDAC8 HDLBP HECTD4 HECW2 HEPACAM HERC1 HERC2 HIVEP2 HIVEP3 HLA-A HLA-B HLA-DPB1 HLA-DRB1 HLA-G HMGN1 HNRNPD HNRNPF HNRNPH2 HNRNPK HNRNPR HNRNPU HNRNPUL2 HOMER1 HOXA1 HRAS HS3ST5 HSD11B1 HTR1B HTR3A HTR3C HUWE1 HYDIN ICA1 IGF1 IKZF1 IL1R2 IL1RAPL1 IL1RAPL2 ILF2 IMMP2L INPP1 INTS1 INTS6 IQGAP3 IQSEC2 IRF2BPL ITGA8 ITGB3 ITPR1 ITSN1 JARID2 JMJD1C KANK1 KANSL1 KAT2B KAT6A KAT6B KATNAL1 KATNAL2 KCNA2 KCNB1 KCNC1 KCNC2 KCND2 KCND3 KCNH5 KCNJ10 KCNJ15 KCNK7 KCNMA1 KCNQ2 KCNQ3 KCNS3 KCTD13 KDM1B KDM2A KDM2B KDM3A KDM3B KDM4B KDM4C KDM5A KDM5B KDM5C KDM6A KDM6B KHDRBS2 KIAA0232 KIAA1586 KIF13B KIF14 KIF1A KIF5C KIRREL3 KIZ KLF16 KLF7 KLHL20 KMT2A KMT2C KMT2E KMT5B KNG1 KPTN KRR1 KRT26 LAMA1 LAMB1 LAS1L LDB1 LDLR LEMD3 LEO1 LEP LHX2 LILRB2 LIN7B LMTK3 LMX1B LNPK LRBA LRFN2 LRFN5 LRP1 LRP2 LRRC1 LRRC4 LRRC4C LZTR1 LZTS2 MACF1 MACROD2 MAGEL2 MAOA MAOB MAP1A MAP1B MAP4K1 MAP4K4 MAPK3 MAPK8IP1 MAPT MARK1 MARK2 MAST3 MBD1 MBD3 MBD4 MBD5 MBD6 MBOAT7 MCM4 MCM6 MCPH1 MDGA2 MECP2 MED12L MED13 MED13L MED23 MEF2C MEGF10 MEGF11 MEIS2 MEMO1 MET METTL26 MFRP MIB1 MINK1 MKX MLANA MNT MRTFB MSANTD2 MSL2 MSL3 MSR1 MSRA MSX2 MTF1 MTHFR MTOR MTSS2 MUC12 MUC4 MYCBP2 MYH10 MYH4 MYH9 MYLK MYO16 MYO1E MYO5A MYO5C MYO9B MYOCD MYT1L NAA10 NAA15 NAALADL2 NACC1 NAV2 NAV3 NBEA NCAPH2 NCKAP1 NCKAP5 NCOA1 NCOR1 NDUFA5 NEGR1 NEO1 NEXMIF NF1 NFE2L3 NFIA NFIB NFIX NINL NIPA1 NIPA2 NIPBL NKX2-2 NLGN1 NLGN2 NLGN3 NLGN4X NLGN4Y NOVA2 NPAS2 NPFFR2 NR1D1 NR2F1 NR3C2 NR4A2 NRCAM NRP2 NRXN1 NRXN2 NRXN3 NSD1 NSD2 NSMCE3 NTNG1 NTNG2 NTRK1 NTRK2 NTRK3 NUAK1 NUDCD2 NUP133 NUP155 NXF1 NXPH1 OCRL OFD1 OPHN1 OR1C1 OR2M4 OR2T10 OR52M1 OTUD7A OTX1 OXT OXTR P2RX5 P4HA2 PABPC1 PACS1 PACS2 PAFAH1B2 PAH PAK1 PAK2 PAPOLG PARD3B PATJ PAX5 PAX6 PBX1 PC PCCA PCCB PCDH10 PCDH11X PCDH15 PCDH19 PCDH9 PCDHA1 PCDHA10 PCDHA11 PCDHA12 PCDHA13 PCDHA2 PCDHA3 PCDHA4 PCDHA5 PCDHA6 PCDHA7 PCDHA8 PCDHA9 PCDHAC1 PCDHAC2 PCLO PCM1 PDCD1 PDE1C PDE3B PDK2 PDZD8 PEBP4 PER1 PER2 PEX7 PHB1 PHF12 PHF14 PHF2 PHF21A PHF3 PHF7 PHF8 PHIP PHLPP1 PHRF1 PIK3CA PIK3CG PIK3R2 PITX1 PJA1 PLAUR PLCB1 PLCD4 PLEKHA8 PLN PLPPR4 PLXNA3 PLXNA4 PLXNB1 PNPLA7 POGZ POLA2 POLR2A POLR3A POMGNT1 POMT1 PON1 POT1 POU3F3 PPFIA1 PPM1D PPP1R1B PPP1R9B PPP2CA PPP2R1B PPP2R5D PPP3CA PPP5C PREX1 PRICKLE1 PRICKLE2 PRKAR1B PRKCA PRKCB PRKD1 PRKD2 PRKDC PRKN PRODH PRPF39 PRPF8 PRR12 PRR14L PRUNE2 PSD3 PSMD11 PSMD12 PSMD6 PTBP2 PTCHD1 PTDSS1 PTEN PTGS2 PTK7 PTPN11 PTPN4 PTPRB PTPRC PTPRT PXDN PYHIN1 QRICH1 RAB11FIP5 RAB2A RAB39B RAB43 RAC1 RAD21 RAD21L1 RAI1 RALA RALGAPB RANBP17 RAPGEF4 RASSF5 RBBP5 RBFOX1 RBM27 REEP3 RELN RERE RFX3 RFX4 RFX7 RGS7 RHEB RHOXF1 RIMS1 RIMS2 RIMS3 RIT2 RLIM RNF135 RNF25 RNF38 ROBO2 RORA RORB RPH3A RPL10 RPS6KA2 RPS6KA3 RSRC1 RUNX1T1 SAE1 SAMD11 SASH1 SATB1 SATB2 SBF1 SCAF1 SCAF4 SCFD2 SCGN SCN1A SCN2A SCN4A SCN8A SCN9A SCP2 SDC2 SEMA5A SENP1 SERPINE1 SET SETBP1 SETD1A SETD1B SETD2 SETD5 SETDB1 SETDB2 SEZ6L2 SF3B1 SGSH SGSM3 SH3RF1 SH3RF3 SHANK1 SHANK2 SHANK3 SHOX SIK1 SIN3A SIN3B SKI SLC12A5 SLC1A1 SLC1A2 SLC22A15 SLC22A9 SLC23A1 SLC24A2 SLC25A12 SLC25A27 SLC25A39 SLC27A4 SLC29A4 SLC35B1 SLC35G1 SLC38A10 SLC45A1 SLC4A10 SLC6A1 SLC6A3 SLC6A4 SLC6A8 SLC7A3 SLC7A5 SLC7A7 SLC9A6 SLC9A9 SLCO1B3 SLFN5 SLITRK2 SLITRK5 SMAD4 SMARCA2 SMARCA4 SMARCC2 SMC1A SMC3 SMG6 SMURF1 SNAP25 SNCAIP SND1 SNTG2 SNX14 SNX5 SOD1 SON SORCS3 SOS2 SOX5 SOX6 SPARCL1 SPAST SPEN SPP2 SPRY2 SPTBN1 SRCAP SRGAP3 SRPRA SRRM2 SRSF1 SRSF11 SSRP1 ST7 ST8SIA2 STAG1 STK39 STX1A STXBP1 STXBP5 STYK1 SUPT16H SYAP1 SYBU SYCE1 SYN1 SYN2 SYNCRIP SYNE1 SYNGAP1 SYNJ1 SYP SYT1 SYT17 TAF1 TAF1C TAF4 TAF6 TANC2 TAOK1 TAOK2 TBC1D23 TBC1D31 TBC1D5 TBCEL TBCK TBL1X TBL1XR1 TBR1 TBX1 TBX22 TCEAL1 TCF20 TCF4 TCF7L2 TDO2 TECTA TEK TERB2 TERF2 TET2 TET3 TFB2M TFE3 TGM1 THBS1 THRA TLE3 TLK2 TM4SF19 TM4SF20 TM9SF4 TMEM134 TMEM39B TMLHE TNPO3 TNRC6B TNRC6C TNS2 TOP2B TOP3B TPO TRAF7 TRAPPC2L TRAPPC6B TRAPPC9 TRIM23 TRIM32 TRIM33 TRIM8 TRIO TRIP12 TRPC5 TRPC6 TRPM1 TRPM3 TRPM6 TRRAP TSC1 TSC2 TSHZ1 TSHZ3 TSLIG3C TSPAN17 TSPAN4 TSPAN7 TSPOAP1 TTI2 TTN TUBGCP5 UBAP2L UBE2H UBE3A UBE3C UBN2 UBR1 UBR5 UIMC1 UNC13A UNC5D UNC79 UNC80 UPF2 UPF3B USH2A USP15 USP30 USP45 USP7 USP9X USP9Y VAMP2 VASH1 VDR VEZF1 VIL1 VPS13B VPS54 VSIG4 VWA7 WAC WASF1 WDFY3 WDFY4 WDR26 WDR5 WNK3 WNT1 WWOX WWP1 XPC XPO1 XRCC6 YEATS2 YTHDC2 YWHAE YWHAG YWHAZ YY1 ZBTB16 ZBTB18 ZBTB20 ZBTB21 ZBTB7A ZC3H11A ZC3H4 ZFYVE26 ZMIZ1 ZMYM2 ZMYM3 ZMYND11 ZMYND8 ZNF18 ZNF292 ZNF385B ZNF462 ZNF517 ZNF548 ZNF559 ZNF626 ZNF711 ZNF713 ZNF774 ZNF804A ZNF827 ZSWIM6 ZWILCH

Column: 41380_2025_2967_MOESM8_ESM.xlsx-SFARI-Unnamed_3
Genes (1142): ABAT ABCA10 ABCA13 ABCA7 ABCE1 ABL2 ACE ACHE ACTB ACTL6B ACTN4 ACY1 ADCY3 ADCY5 ADGRL1 ADK ADNP ADORA2A ADORA3 ADRB2 ADSL ADSS2 AFF2 AGAP1 AGAP2 AGAP5 AGBL4 AGMO AGO1 AGO2 AGO3 AGO4 AGTR2 AHDC1 AHI1 AHNAK AKAP9 ALDH1A3 ALDH1L1 ALDH5A1 ALG6 AMPD1 AMT ANK2 ANK3 ANKRD11 ANKRD17 ANKS1B ANP32A ANXA1 AP1S2 AP2M1 AP2S1 APBA2 APBB1 APH1A ARF3 ARHGAP11B ARHGAP32 ARHGAP5 ARHGEF10 ARHGEF2 ARHGEF9 ARID1B ARID2 ARNT2 ARX ASAP2 ASB14 ASH1L ASMT ASPM ASTN2 ASXL3 ATP10A ATP1A1 ATP1A3 ATP2B1 ATP2B2 ATP6V0A2 ATRX AUTS2 AVPR1A AVPR1B AZGP1 BACE1 BAIAP2L1 BAZ2B BBS4 BCAS1 BCKDK BCL11A BCORL1 BICDL1 BICRA BIRC6 BRAF BRCA2 BRD4 BRINP3 BRSK2 BRWD3 BST1 BTAF1 BTRC C12orf57 C15orf62 C4B CA6 CACNA1A CACNA1B CACNA1C CACNA1D CACNA1E CACNA1F CACNA1G CACNA1H CACNA1I CACNA2D1 CACNA2D3 CACNB1 CACNB2 CACNG2 CADM1 CADM2 CADPS CADPS2 CAMK2A CAMK2B CAMK4 CAMTA2 CAPN12 CAPRIN1 CARD11 CASK CASKIN1 CASZ1 CAT CBX1 CC2D1A CCDC88C CCDC91 CCIN CCNG1 CCNK CCSER1 CCT4 CD276 CD38 CD99L2 CDC42BPB CDH10 CDH11 CDH13 CDH2 CDH22 CDH8 CDH9 CDK13 CDK16 CDK19 CDK5RAP2 CDK8 CDKL5 CDON CECR2 CELF2 CELF4 CELF6 CEP135 CEP290 CEP41 CERT1 CGNL1 CHAMP1 CHD1 CHD2 CHD3 CHD7 CHD8 CHD9 CHKB CHM CHMP1A CHRM3 CHRNA7 CHRNB3 CHST2 CIB2 CIC CLASP1 CLCN4 CLIP2 CLN8 CLTCL1 CMIP CMPK2 CNGB3 CNKSR2 CNOT1 CNOT3 CNR1 CNTN3 CNTN4 CNTN5 CNTN6 CNTNAP2 CNTNAP3 CNTNAP4 CNTNAP5 COL28A1 CORO1A CPEB4 CPSF7 CPT2 CPZ CREBBP CSDE1 CSMD1 CSMD3 CSNK1E CSNK1G1 CSNK2A1 CSNK2B CTCF CTNNA2 CTNNA3 CTNNB1 CTNND2 CTR9 CTTNBP2 CUL3 CUL7 CUX1 CUX2 CX3CR1 CYFIP1 CYLC2 CYP11B1 CYP27A1 DAGLA DAPP1 DCC DDC DDHD2 DDX23 DDX3X DDX53 DEAF1 DENR DEPDC5 DGKI DHCR7 DHX30 DHX9 DIP2A DIP2C DIPK2A DISC1 DIXDC1 DLG1 DLG2 DLG4 DLGAP1 DLGAP2 DLGAP3 DLL1 DLX2 DLX3 DLX6 DMD DMPK DMWD DMXL2 DNAH10 DNAH17 DNAH3 DNER DNMT3A DOCK1 DOCK4 DOCK8 DOLK DPP10 DPP3 DPP4 DPP6 DPYD DPYSL2 DPYSL3 DRD1 DRD2 DRD3 DSCAM DST DUSP15 DVL3 DYDC1 DYDC2 DYNC1H1 DYRK1A EBF3 ECPAS EEF1A2 EFR3A EGR3 EHMT1 EIF3G EIF4E EIF4G1 ELAVL2 ELAVL3 ELOVL2 ELP2 ELP4 EMSY EN2 ENPP1 EP300 EP400 EPC2 EPHA1 EPHB1 EPHB2 EPPK1 ERBIN ERG ERMN ESR2 ESRRB ETFB EXOC3 EXOC5 EXOC6 EXOC6B EXT1 FABP4 FABP5 FAM47A FAN1 FAT1 FBN1 FBRSL1 FBXL13 FBXO11 FBXO33 FBXO40 FCRL6 FEZF2 FGA FGF13 FGF14 FGFR1 FHIT FLNA FMR1 FOXG1 FOXP1 FOXP2 FRG1 FRK FRMPD4 FXN G3BP2 GABBR2 GABRA3 GABRA4 GABRB2 GABRB3 GABRG2 GABRG3 GALNT10 GALNT13 GALNT14 GALNT2 GALNT8 GAS2 GATM GBE1 GDA GFAP GGNBP2 GIGYF1 GIGYF2 GLIS1 GLO1 GLRA2 GNAI1 GNAS GNB1L GNB2 GPC4 GPC5 GPC6 GPD2 GPHN GPR37 GPR85 GPX1 GRB10 GRIA1 GRIA2 GRIA3 GRID1 GRID2 GRID2IP GRIK2 GRIK3 GRIK4 GRIK5 GRIN1 GRIN2A GRIN2B GRIP1 GRK4 GRM5 GRM7 GSTM1 GTF2I GUCY1A2 H1-4 H2BC11 H4C11 H4C3 H4C5 HACE1 HCFC1 HCN1 HDAC4 HDAC8 HDLBP HECTD4 HECW2 HEPACAM HERC1 HERC2 HIVEP2 HIVEP3 HLA-A HLA-B HLA-DPB1 HLA-DRB1 HLA-G HMGN1 HNRNPD HNRNPF HNRNPH2 HNRNPK HNRNPR HNRNPU HNRNPUL2 HOMER1 HOXA1 HRAS HS3ST5 HSD11B1 HTR1B HTR3A HTR3C HUWE1 HYDIN ICA1 IGF1 IKZF1 IL1R2 IL1RAPL1 IL1RAPL2 ILF2 IMMP2L INPP1 INTS1 INTS6 IQGAP3 IQSEC2 IRF2BPL ITGA8 ITGB3 ITPR1 ITSN1 JARID2 JMJD1C KANK1 KANSL1 KAT2B KAT6A KAT6B KATNAL1 KATNAL2 KCNA2 KCNB1 KCNC1 KCNC2 KCND2 KCND3 KCNH5 KCNJ10 KCNJ15 KCNK7 KCNMA1 KCNQ2 KCNQ3 KCNS3 KCTD13 KDM1B KDM2A KDM2B KDM3A KDM3B KDM4B KDM4C KDM5A KDM5B KDM5C KDM6A KDM6B KHDRBS2 KIAA0232 KIAA1586 KIF13B KIF14 KIF1A KIF5C KIRREL3 KIZ KLF16 KLF7 KLHL20 KMT2A KMT2C KMT2E KMT5B KNG1 KPTN KRR1 KRT26 LAMA1 LAMB1 LAS1L LDB1 LDLR LEMD3 LEO1 LEP LHX2 LILRB2 LIN7B LMTK3 LMX1B LNPK LRBA LRFN2 LRFN5 LRP1 LRP2 LRRC1 LRRC4 LRRC4C LZTR1 LZTS2 MACF1 MACROD2 MAGEL2 MAOA MAOB MAP1A MAP1B MAP4K1 MAP4K4 MAPK3 MAPK8IP1 MAPT MARK1 MARK2 MAST3 MBD1 MBD3 MBD4 MBD5 MBD6 MBOAT7 MCM4 MCM6 MCPH1 MDGA2 MECP2 MED12L MED13 MED13L MED23 MEF2C MEGF10 MEGF11 MEIS2 MEMO1 METTL26 MFRP MIB1 MINK1 MKX MLANA MNT MRTFB MSANTD2 MSL2 MSL3 MSR1 MSRA MSX2 MTF1 MTHFR MTOR MTSS2 MUC12 MUC4 MYCBP2 MYH10 MYH4 MYH9 MYLK MYO16 MYO1E MYO5A MYO5C MYO9B MYOCD MYT1L NAA10 NAA15 NAALADL2 NACC1 NAV2 NAV3 NBEA NCAPH2 NCKAP1 NCKAP5 NCOA1 NCOR1 NDUFA5 NEGR1 NEO1 NEXMIF NF1 NFE2L3 NFIA NFIB NFIX NINL NIPA1 NIPA2 NIPBL NKX2-2 NLGN1 NLGN2 NLGN3 NLGN4X NLGN4Y NOVA2 NPAS2 NPFFR2 NR1D1 NR2F1 NR3C2 NR4A2 NRCAM NRP2 NRXN1 NRXN2 NRXN3 NSD1 NSD2 NSMCE3 NTNG1 NTNG2 NTRK1 NTRK2 NTRK3 NUAK1 NUDCD2 NUP133 NUP155 NXF1 NXPH1 OCRL OFD1 OPHN1 OR1C1 OR2M4 OR2T10 OR52M1 OTUD7A OTX1 OXT OXTR P2RX5 P4HA2 PABPC1 PACS1 PACS2 PAFAH1B2 PAH PAK1 PAK2 PAPOLG PARD3B PATJ PAX5 PAX6 PBX1 PC PCCA PCCB PCDH10 PCDH11X PCDH15 PCDH19 PCDH9 PCDHA1 PCDHA10 PCDHA11 PCDHA12 PCDHA13 PCDHA2 PCDHA3 PCDHA4 PCDHA5 PCDHA6 PCDHA7 PCDHA8 PCDHA9 PCDHAC1 PCDHAC2 PCLO PCM1 PDCD1 PDE1C PDE3B PDK2 PDZD8 PEBP4 PER1 PER2 PEX7 PHB1 PHF12 PHF14 PHF2 PHF21A PHF3 PHF7 PHF8 PHIP PHLPP1 PHRF1 PIK3CA PIK3CG PIK3R2 PITX1 PJA1 PLAUR PLCB1 PLCD4 PLEKHA8 PLN PLPPR4 PLXNA3 PLXNA4 PLXNB1 PNPLA7 POGZ POLA2 POLR2A POLR3A POMGNT1 POMT1 PON1 POT1 POU3F3 PPFIA1 PPM1D PPP1R1B PPP1R9B PPP2CA PPP2R1B PPP2R5D PPP3CA PPP5C PREX1 PRICKLE1 PRICKLE2 PRKAR1B PRKCA PRKCB PRKD1 PRKD2 PRKDC PRKN PRODH PRPF39 PRPF8 PRR12 PRR14L PRUNE2 PSD3 PSMD11 PSMD12 PSMD6 PTBP2 PTCHD1 PTDSS1 PTEN PTGS2 PTK7 PTPN11 PTPN4 PTPRB PTPRC PTPRT PXDN PYHIN1 QRICH1 RAB11FIP5 RAB2A RAB39B RAB43 RAC1 RAD21 RAD21L1 RAI1 RALA RALGAPB RANBP17 RAPGEF4 RASSF5 RBBP5 RBFOX1 RBM27 REEP3 RELN RERE RFX3 RFX4 RFX7 RGS7 RHEB RHOXF1 RIMS1 RIMS2 RIMS3 RIT2 RLIM RNF135 RNF25 RNF38 ROBO2 RORA RORB RPH3A RPL10 RPS6KA2 RPS6KA3 RSRC1 RUNX1T1 SAE1 SAMD11 SASH1 SATB1 SATB2 SBF1 SCAF1 SCAF4 SCFD2 SCGN SCN1A SCN2A SCN4A SCN8A SCN9A SCP2 SDC2 SEMA5A SENP1 SERPINE1 SET SETBP1 SETD1A SETD1B SETD2 SETD5 SETDB1 SETDB2 SEZ6L2 SF3B1 SGSH SGSM3 SH3RF1 SH3RF3 SHANK1 SHANK2 SHANK3 SHOX SIK1 SIN3A SIN3B SKI SLC12A5 SLC1A1 SLC1A2 SLC22A15 SLC22A9 SLC23A1 SLC24A2 SLC25A12 SLC25A27 SLC25A39 SLC27A4 SLC29A4 SLC35B1 SLC35G1 SLC38A10 SLC45A1 SLC4A10 SLC6A1 SLC6A3 SLC6A4 SLC6A8 SLC7A3 SLC7A5 SLC7A7 SLC9A6 SLC9A9 SLCO1B3 SLFN5 SLITRK2 SLITRK5 SMAD4 SMARCA2 SMARCA4 SMARCC2 SMC1A SMC3 SMG6 SMURF1 SNAP25 SNCAIP SND1 SNTG2 SNX14 SNX5 SOD1 SON SORCS3 SOS2 SOX5 SOX6 SPARCL1 SPAST SPEN SPP2 SPRY2 SPTBN1 SRCAP SRGAP3 SRPRA SRRM2 SRSF1 SRSF11 SSRP1 ST7 ST8SIA2 STAG1 STK39 STX1A STXBP1 STXBP5 STYK1 SUPT16H SYAP1 SYBU SYCE1 SYN1 SYN2 SYNCRIP SYNE1 SYNGAP1 SYNJ1 SYP SYT1 SYT17 TAF1 TAF1C TAF4 TAF6 TANC2 TAOK1 TAOK2 TBC1D23 TBC1D31 TBC1D5 TBCEL TBCK TBL1X TBL1XR1 TBR1 TBX1 TBX22 TCEAL1 TCF20 TCF4 TCF7L2 TDO2 TECTA TEK TERB2 TERF2 TET2 TET3 TFB2M TFE3 TGM1 THBS1 THRA TLE3 TLK2 TM4SF19 TM4SF20 TM9SF4 TMEM134 TMEM39B TMLHE TNPO3 TNRC6B TNRC6C TNS2 TOP2B TOP3B TPO TRAF7 TRAPPC2L TRAPPC6B TRAPPC9 TRIM23 TRIM32 TRIM33 TRIM8 TRIO TRIP12 TRPC5 TRPC6 TRPM1 TRPM3 TRPM6 TRRAP TSC1 TSC2 TSHZ1 TSHZ3 TSLIG3C TSPAN17 TSPAN4 TSPAN7 TSPOAP1 TTI2 TTN TUBGCP5 UBAP2L UBE2H UBE3A UBE3C UBN2 UBR1 UBR5 UIMC1 UNC13A UNC5D UNC79 UNC80 UPF2 UPF3B USH2A USP15 USP30 USP45 USP7 USP9X USP9Y VAMP2 VASH1 VDR VEZF1 VIL1 VPS13B VPS54 VSIG4 VWA7 WAC WASF1 WDFY3 WDFY4 WDR26 WDR5 WNK3 WNT1 WWOX WWP1 XPC XPO1 XRCC6 YEATS2 YTHDC2 YWHAE YWHAG YWHAZ YY1 ZBTB16 ZBTB18 ZBTB20 ZBTB21 ZBTB7A ZC3H11A ZC3H4 ZFYVE26 ZMIZ1 ZMYM2 ZMYM3 ZMYND11 ZMYND8 ZNF18 ZNF292 ZNF385B ZNF462 ZNF517 ZNF548 ZNF559 ZNF626 ZNF711 ZNF713 ZNF774 ZNF804A ZNF827 ZSWIM6 ZWILCH
